Gene lists read by software from the paper's tables and supplementary files (Rummagene). Names were converted to human gene symbols, whatever the organism studied; row order is not kept.

Genes (5): BCR, MID1, RTEL1, MB, NUMBL
Column: 40477_2021_Article_650.nxml--Type_of_cancer; 40477_2021_Article_650.pdf-2-AML
Caption: Group **1**  Group 1, 2 and 3 featuresAMLALLMBNBLDESMOIDWTGLIOMANHLOS

Paper: PMC8905564
